Source: Rummagene, which extracts columns of genes from supplementary tables. Genes are given as human symbols even where the study used another organism, and not in the table's order.

Genes (17): FANCD2 BRCA2 FANCM CEP76 ABRAXAS2 RAD51 SMARCAL1 BLM FBH1 MUS81 WRN MRE11 HLTF CEP44 DNA2 PCNA RECQL5
Column: ijms-27-00574.nxml-Table_2-Physical_Interaction

Paper: PMC12841045
